Paper: PMC5198744
Source: Rummagene, which extracts columns of genes from supplementary tables. Genes are given as human symbols even where the study used another organism, and not in the table's order.

Column: mmc12.xlsx-Sheet1-Supplementary_Table_11_Upstream_regulators_of_the_OVX-induced_GEAs_in_the_BCs
Caption: Supplementary Table 11
Genes (112): MAT1A VHL PATZ1 RB1 TRIM28 SMARCC2 PRL E2F1 ATN1 EBF1 IRF4 NFE2L1 BRD2 MAPT STOX1 DYSF AHI1 KITLG MYCN MTA3 MXI1 WT1 RRP1B ERN1 APP RASSF5 VEGFA FN1 OGT NRF1 MAFK FLT1 SPIB ANXA7 MED30 NR3C1 PARP9 CD40LG SASH1 TP53 CLOCK NLRP12 IRF7 IL5 BCOR XBP1 ECSIT MTOR FOXO1 SATB1 ONECUT1 ESR1 ERG ABCB6 PML CALCA MYC NFE2L2 ID2 PTGER4 GFI1 EIF4E MKNK1 TCOF1 NFYB KLF1 NRAS SPI1 SIM1 GATA1 MAP4K4 IL15 TGFB1 THPO HNF4A SOX4 TNK1 EIF2AK2 POLG LMNA SYVN1 OGA INSR KLF3 IL3 PRKAG3 RICTOR LIPE KDM5A MMP3 PTEN CYP1A1 EIF2AK3 SLC13A1 ACO1 CD28 EPO FOLR1 MED1 CST5 HTT PSMB9 STAT4 LAMTOR2 PSEN1 ARNT2 IFNG KRT19 TFEB IL4 FAS NUPR1

Column: mmc7.xlsx-Sheet1-Supplementary_Table_6_Upstream_regulators_of_the_CMS-induced_GEAs_in_the_mPFC
Caption: Supplementary Table 6
Genes (20): GNAI2 CAST CREM UBE3A MTOR OGA SLC18A3 SPRY2 MEF2D TLX3 HSPA8 BRD2 BLOC1S5 UBA6 TNK1 BDNF PIK3R1 MEF2A NPAS2 CLDN7

Column: mmc5.xlsx-Sheet1-Supplementary_Table_4_Upstream_regulators_of_the_OVX-induced_GEAs_in_the_mPFC
Caption: Supplementary Table 4
Genes (15): MYCN RICTOR MAP4K4 HNF4A MAPT KDM5A KLF3 EIF4E MTOR PSEN1 TFEB STK17A IFRD1 POLG CST5

Column: mmc14.xlsx-Sheet1-Supplementary_Table_13_Upstream_regulators_of_the_CMS-induced_GEAs_in_the_BCs
Caption: Supplementary Table 13
Genes (106): MAP4K4 FLT3LG PSEN1 RASSF5 BNIP3L MED1 CLOCK BTK RB1 MTOR FLT1 CLDN7 MYC EHHADH MMS19 FN1 MXI1 CD40LG ID2 KDM5A SYVN1 FOLR1 TFEB NR3C1 NME1 ACOX1 BCOR DOT1L TGFB1 LONP1 APP KLF5 XBP1 SATB1 PARP9 IL15 RUVBL1 PML CD28 MAPT HTT EIF4E ESR1 SMARCC1 OGT IRF1 POLG MTA3 SPI1 IL3 QKI ONECUT1 YBX2 PRKAG3 TP53 CST5 GATA1 SOX4 NCKAP1L CDKN2A H1-6 IL4 KLF1 TCOF1 RRP1B MED30 FLI1 NF1 KLF3 STAT6 ATN1 KITLG IL2RG NFE2L2 IRF7 MMP3 HSF1 UBD NRAS CD40 DAP3 PSMB9 INSR HNF4A IFNG IL2 LARP1 MYCN FAS ABCB6 PTEN SRSF1 MKNK1 ID3 NFE2L1 KLK4 EPO MAPK1 E2F1 FAAH EBF1 IREB2 RICTOR TRPV2 XPC STAT5B
